Paper: PMC11770543
Gene lists read by software from the paper's tables and supplementary files (Rummagene). Names were converted to human gene symbols, whatever the organism studied; row order is not kept.

Column: main.nxml-Table_4-PC
Genes (3): PCSK7, PCSK9, PCSK5
